Paper: PMC10742131
Gene lists read by software from the paper's tables and supplementary files (Rummagene). Names were converted to human gene symbols, whatever the organism studied; row order is not kept.

Column: cells-12-02819.nxml--Gene_Symbol
Caption: genes that either show increased or decreased expression during replicative senescence of human cells (**Table 1**)  Overlap between the genes categorized under Gene Ontology ID 0008380 and the list of genes that either show increased or decreased expression during replicative senescence of human cells available in the CellAge Database (https://genomics.senescence.info/cells/, accessed on 11 December 2023). The table presents the results of matching the 1159 human orthologs of RNA binding proteins categorized under Gene Ontology ID 0008380 with the genes listed in the CellAge database. The trends of expression (over- or under-expression) associated with aging for these genes, as well as the effects (induction or inhibition) of these changes on the senescent phenotype, are shownAHNAK2RBM24ALYREFBUD13C1QBPCWF19L1DAZAP1DCPSDDX39ADHX15EIF4A3FUSGEMIN6HNRNPA1HNRNPA2B1HNRNPA3HNRNPCHNRNPFHNRNPH1HNRNPH3HNRNPMHNRNPUKHDRBS1KHSRPLSM2LSM3LSM5LSM6NPM1PRPF38APRPF4PTBP1RBMXRSRC1SF3B3SFPQSNRNP40SNRPASNRPBSNRPB2SNRPCSNRPD1SNRPESNRPFSRSF3SRSF7SYNCRIPTHOC1TRA2BTSEN15
Genes (50): AHNAK2, ALYREF, BUD13, C1QBP, CWF19L1, DAZAP1, DCPS, DDX39A, DHX15, EIF4A3, FUS, GEMIN6, HNRNPA1, HNRNPA2B1, HNRNPA3, HNRNPC, HNRNPF, HNRNPH1, HNRNPH3, HNRNPM, HNRNPU, KHDRBS1, KHSRP, LSM2, LSM3, LSM5, LSM6, NPM1, PRPF38A, PRPF4, PTBP1, RBM24, RBMX, RSRC1, SF3B3, SFPQ, SNRNP40, SNRPA, SNRPB, SNRPB2, SNRPC, SNRPD1, SNRPE, SNRPF, SRSF3, SRSF7, SYNCRIP, THOC1, TRA2B, TSEN15
